Paper: PMC10806268 (part 161 of 167)
Source: Rummagene, which extracts columns of genes from supplementary tables. Genes are given as human symbols even where the study used another organism, and not in the table's order.

Column: mmc5.xlsx-h_all_v2022_1_Hs_symbols-Unnamed_1384
Genes (71): ADIPOQ, AKIRIN1, ALG1L2, ALX1, AP3B2, ARHGEF2, AXIN1, BLK, C1QBP, CACNA1A, CALM3, CAPNS1, CBFB, CCNB3, CDC34, CERS5, CYP7B1, DHX58, EIF4A3, FZD5, G3BP2, GDF5, IKBKG, KLF4, L3MBTL3, LEFTY2, MAGED1, MARVELD3, MCM8, MTMR2, PIGL, PRDX2, PTPRJ, RAB11A, RAB11FIP4, REST, RGS2, RIT2, RPL31, SCARB1, SFTPD, SGIP1, SHB, SLC12A4, SP100, SP3, SRPK1, SSTR3, STAT3, STAT5B, STXBP2, SUGCT, SURF6, TAF9, TAS1R3, TCEA2, TESPA1, TH, TMEM107, TNFSF11, TNFSF12, TRPV1, TTBK1, TTC3, UCN, USP17L18, VMP1, WNT7A, ZNF135, ZNF3, ZRANB2

Column: mmc5.xlsx-h_all_v2022_1_Hs_symbols-Unnamed_1385
Genes (73): ACSS1, ACTN3, AFAP1L2, ALG11, AXIN2, C5, CABS1, CACNA1B, CAMK2D, CD27, CD38, CPEB1, DCLK1, DEFB131A, DYRK1B, HOMER3, LCOR, LGALS12, LGI1, LZTS2, MAGED1, MPDZ, NAA10, NCOA3, OR1A1, OR51E2, OR52P1, PAN2, PIGB, PRRT1, PTCD2, PTPRS, RASAL1, RBM19, RBM42, RBX1, RGS4, RIOX1, RIT1, RLBP1, RPL32, RUNX1, SEL1L, SEMA3B, SHC1, SLC14A1, SNRNP40, SOCS1, SP100, SPARC, SRPK2, SSTR4, STAT5B, STAT6, STXBP3, SUV39H1, SYT3, TAF10, TCF4, TGFBR1, TLE1, TMBIM6, TMEM67, TNFSF10, TSPO, UCP2, WNT1, WNT10B, WNT5B, ZEB2, ZNF136, ZNF670, ZNF8

Column: mmc5.xlsx-h_all_v2022_1_Hs_symbols-Unnamed_1386
Genes (73): ACTB, ACTN2, ACTN4, ACTR8, ADAM9, AGMAT, ANXA8L1, AP3B1, AP3D1, ARID1A, BAG3, BLM, C2CD5, CACNA1C, CALR, CDC20, CDH1, CLEC7A, CNBP, CSRNP1, EPX, FAM3A, FOXL2, FXR2, FZD1, GLYR1, HM13, HOMER2, KIF14, LGI1, LHX2, LIN28A, MANF, MED22, MTA2, NCK2, OR1D5, OR51G2, PAXBP1, PDE5A, PGS1, PLPP3, PRKDC, PTX3, RNASEL, RNF128, RPL34, RSAD2, SEC22C, SH3BGRL, SHANK3, SLC14A2, SLC15A1, SLX4, SPI1, SSTR5, STAT2, SUPT6H, SYCP1, SYVN1, TAF11, TBX3, TFAP4, TGFBR2, THRA, TLR2, TTF2, UFD1, WNT11, WNT2, YIPF4, ZFP36L2, ZNF138

Column: mmc5.xlsx-h_all_v2022_1_Hs_symbols-Unnamed_1387
Genes (72): ABCC8, AP3B2, ARID1A, BAX, BRSK1, CACNA1D, CCIN, CD1D, CLEC6A, DDX23, DLG5, EFCAB7, FOXP2, FZD4, GDF15, HELZ, HNF1A, INS, IRS2, KCNE2, LGR5, MAGEF1, MAGI2, METRN, METTL8, MUL1, NEK4, NKX6-2, NR1H2, NR2F2, OR1E1, OR51E2, PICK1, PLA2G2F, PPCDC, RHEB, RIMBP3, RPL35A, RPS19BP1, SCARB1, SHH, SKAP1, SLC15A2, SLC23A2, SLC25A19, SLC2A10, SLCO5A1, SMARCA5, SPI1, SPN, SS18, STAT3, SYN1, TAF12, TBXT, TGFBR3, THY1, TLR3, TMEM79, TNFRSF14, TRRAP, TTBK1, USP17L24, VAPA, WNT3A, WNT5A, WRN, YIPF5, ZNF10, ZNF140, ZNF254, ZNF750

Column: mmc5.xlsx-h_all_v2022_1_Hs_symbols-Unnamed_1388
Genes (70): ABLIM2, AOC3, AURKA, AXIN1, AXIN2, BAG4, CACNA1E, CD28, CDHR1, CIRSR, COX7A2L, CUL3, DNAJC14, EDA2R, ELOVL5, FAM124B, FPGT, FZD3, FZD8, GAL3ST1, GPR61, GUF1, HINT2, HNF1B, IQGAP1, KCNH6, KIF2B, LMAN2L, LMF2, MAPK8IP1, MEAF6, MOAP1, NEK4, NETO2, NOG, NR1H4, OR4P4, PGLYRP1, PLA2G4C, PVR, RIPK2, RNASEH2B, RPL37, SECISBP2, SHC1, SLC16A1, SPIB, SPIRE2, SPOCK1, ST8SIA2, SURF4, TACC1, TAF13, TBC1D4, TBXT, TFF1, TGM2, TJP1, TLR4, TMEM175, USF1, USP17L5, USP3, VAMP8, WNT7A, WT1, ZFP36L1, ZNF101, ZNF12, ZNF141

Column: mmc5.xlsx-h_all_v2022_1_Hs_symbols-Unnamed_1389
Genes (67): ABCE1, APOBEC3G, AXIN2, CALU, CASP1, CBLB, CDC42, CDC6, CDKL5, CHAC1, CUL3, CUL4B, DLG5, EXOC4, FADD, FBXO31, FZD9, HAND1, KLF9, LYPD8, MACROH2A1, NDEL1, NDST4, NECTIN1, NETO1, NRP1, ONECUT2, OR1E2, OR4C15, PIGY, PPP1R9B, RBFA, RECQL5, RPL37A, RPS6KA5, RRAGC, RUNX3, RUVBL1, SCAF11, SIAH1, SLC16A2, SLC25A32, SLC30A1, SMARCA5, SPP1, SPTLC2, SRC, STAT1, STK3, TAL1, TCF3, TFRC, THBS1, TLE3, TMEM259, TNFSF18, TSLP, TSPAN6, TUT7, VAMP2, VCP, VPS25, WNT7B, XBP1, ZC3H8, ZNF142, ZNF19

Column: mmc5.xlsx-h_all_v2022_1_Hs_symbols-Unnamed_1390
Genes (65): ACVR1, APH1B, BRAP, BRD2, CASP1, CFLAR, CUL3, DERL3, DHX35, EID3, GALP, GDF3, GNPTG, GPR137B, GTF2IRD1, HOPX, ITGB1BP1, MBOAT7, MON1A, MYO18B, NCR1, NECTIN2, NLRX1, NOD2, NOG, PCDHGB4, PPCDC, PSRC1, REC8, RPH3AL, RPL38, SFXN3, SIAH2, SLC17A1, SLC7A5, SNX27, SNX4, SRC, SRF, ST7, STAT2, STC2, STK10, STK4, TADA2A, TAPBP, TCF7L2, TDRD3, TECR, TGFB1, THPO, TLR4, TNFRSF18, TRIM64C, TUSC3, UBA52, USP15, VAMP7, VDAC2, WNT10B, XRCC2, ZNF143, ZNF20, ZNF264, ZYX

Column: mmc5.xlsx-h_all_v2022_1_Hs_symbols-Unnamed_1391
Genes (71): AASDHPPT, ACTG1, AIM2, ARHGAP24, AURKA, BRCA1, CAMK2A, CD40, CD9, CDC42BPA, COG8, CXCL16, DCHS1, DDX21, DPY30, EEFSEC, ELOVL3, FA2H, FASTKD1, FGF19, FOXQ1, HAP1, HAPLN2, HDAC3, LITAF, LRP8, MAP2K4, MICAL1, MPDU1, MRM1, NANOG, NR1D1, OGT, OR1G1, OR4A5, PARD6B, PPP1R11, QKI, RAB44, RIPK1, RNF185, RPL39, RPS6KA5, SCO2, SF3B5, SLC34A1, SRP54, STAT3, STK11, STMN4, STMP1, SYK, TAF1, TAF6, TARBP2, TGFB2, THRB, TMSB4X, TNFRSF11A, TP63, UBB, UNC93B1, VHL, WT1, YARS1, YWHAZ, ZAR1L, ZBTB16, ZEB1, ZNF24, ZNF559

Column: mmc5.xlsx-h_all_v2022_1_Hs_symbols-Unnamed_1392
Genes (70): ADGRG1, AEN, ARFGAP2, ATAT1, AURKC, BRAF, CACNA2D1, CARD9, CASP2, CD40LG, CDKL5, CHRD, CLOCK, COQ8B, DEDD, DYNLT1, EZR, FBH1, FXR2, GDF15, GORASP1, GPR137B, HAND2, INO80B, IRX6, ITCH, KAT2B, KIRREL3, KLF5, LIN28A, MADD, MAP4K4, MGARP, MZF1, NLRC4, NR1H4, NUMBL, OR4A16, PHLDB2, PTGES, ROCK1, RORA, RPL41, RSAD2, SAV1, SEMA7A, SHMT2, SLC18A2, SLC25A28, SLC38A1, SREBF1, STAT4, SYN1, TAF4, TAFAZZIN, TCF12, TGFB3, TIAL1, TNF, TNFRSF10B, TNFSF14, UBC, UNC5C, VMP1, XBP1, YIPF5, ZBTB37, ZFP36, ZNF146, ZNF350

Column: mmc5.xlsx-h_all_v2022_1_Hs_symbols-Unnamed_1393
Genes (71): ADTRP, AKR1C3, ALX4, AMN, APH1B, ATAD1, BICDL1, CACNB1, CACTIN, CAV1, CBFB, CD38, CD44, CDK5R1, CIRSR, CLDN5, CLTCL1, COG7, CRIPTO, DEPTOR, EIF2AK3, FRMD8, GALNT4, GRHL2, HOOK3, ILRUN, IRX3, L2HGDH, LMAN2L, MACROH2A1, NR1D2, NTNG2, ONECUT2, OR3A3, OR4A15, PCSK7, PLA2G12A, PLEKHA8, PTTG1IP, RORC, ROS1, RPL36A, S1PR2, SEMA5A, SETMAR, SHMT1, SLC19A1, SNIP1, SOX13, SOX7, SREBF2, SST, STAT5A, STK10, SUV39H1, SYP, TAF5, TAF9, TBCA, TCF15, TGFBR1, TIMP3, TNFAIP1, TNFRSF10A, TNFSF13, UBA1, VTN, YES1, ZBTB25, ZGPAT, ZNF148

Column: mmc5.xlsx-h_all_v2022_1_Hs_symbols-Unnamed_1394
Genes (71): AP4M1, ARHGEF7, BAG5, BCL9, BMI1, C1QBP, CACNB2, CAMK2B, CAMK2G, CAPN1, CARTPT, CASK, CASP2, CCNK, DDX3Y, DNER, DOCK5, EMILIN2, FGFBP1, H6PD, HAND2, HCN2, HHIPL1, HS3ST6, IL25, IL33, IRX1, ITM2C, KLF11, KLF4, KLF5, MAP4K3, NFE2L3, OR10W1, PARP10, PARP9, POFUT3, PRDX2, RBM39, RPE, RPLP0, SFPQ, SLC20A1, SLITRK2, SNX6, SOCS1, SRF, SSTR4, STAT5B, STK11, SVIL, SYT1, TAF11, TBCC, TBX4, TCF20, TGFBR2, TM2D1, TNF, TNFAIP3, TNFSF9, TRMT2B, TUBB3, UBA7, WFS1, YY1, ZBTB17, ZC3H14, ZNF16, ZNF300, ZNF69

Column: mmc5.xlsx-h_all_v2022_1_Hs_symbols-Unnamed_1395
Genes (67): ADGRV1, AURKC, BHLHE41, C10orf88, CACNB3, CAPN3, CD34, CDH1, DNAL1, FBH1, FCAMR, FGF18, FNDC4, GGNBP2, GPR37L1, INTS4, LDLRAD4, LITAF, LYPD8, MAP4K2, MASTL, MMS19, MRPL12, MYPN, NCOR1, NIPA2, NR1D1, PCGF2, PDE5A, PRDX6, RAB11FIP4, RAB1B, ROBO1, RP2, RPE65, SART1, SEMA6D, SHMT2, SLC20A2, SLIT2, SRY, ST6GAL1, STAT1, STAT6, SYCP1, SYT4, TAF12, TAL1, TBCD, TCF21, TF, TGFBR3, TLR1, TMEFF1, TNFAIP3, TNFRSF14, TNFRSF1A, TRAPPC9, TUBA1C, UBE2A, UNC93B1, WNT1, ZNF154, ZNF469, ZNF75A, ZPR1, ZW10

Column: mmc5.xlsx-h_all_v2022_1_Hs_symbols-Unnamed_1396
Genes (70): ACTN3, ADAMTS20, ADGRG1, ANKRD27, ATG5, BCR, BRSK1, BST1, BTC, CAMLG, CASP4, CBL, CBLB, DGKZ, DGLUCY, FGF17, GDF3, GLIS2, LHX2, LST1, METTL17, MRPS12, MTDH, NCOR2, OR2AE1, PAX8, PPP1R15B, PPP1R9B, PRDX6, PRR5L, RAB27A, RAE1, RAMAC, REG4, RFT1, RIPK2, ROBO2, RRM1, SFRP1, SLC10A3, SLCO2A1, ST3GAL1, STAT3, STK3, SYT5, TAL1, TAL2, TBCE, TBPL1, TBX18, TFAP4, TGM2, TLR2, TMEM163, TNFSF11, TNNI3, TP53, TRAF4, TRIM21, TRIM7, TUBB8, UBE2B, USP46, VPS72, WNT3, WTAP, YWHAG, ZBTB16, ZNF155, ZNF79

Column: mmc5.xlsx-h_all_v2022_1_Hs_symbols-Unnamed_1397
Genes (70): ADGRV1, ATF7IP2, BCS1L, BRCA2, BTC, CACNB4, CASP5, CASP8, CBLN1, CCNB1, CDC23, CLOCK, COG7, CREB3L1, DGKE, DYNLRB2, FADD, FGF16, FIZ1, GAN, HES7, IKBKE, KLF4, LMNB2, LRRC19, MAP3K12, MARCHF7, MEGF10, MGARP, MLST8, MLX, MUL1, MYOCD, NCOR1, NOLC1, OR4F16, PITPNM1, PLPP3, RAC2, ROCK1, ROCK2, RPN1, RRM2, SEH1L, SLC25A31, SLC8B1, SLCO1A2, ST6GAL1, ST6GALNAC5, STAT5A, STK4, TACC1, TACR2, TAL2, TBP, TBX1, TCL1B, TFRC, TH, TLR3, TP73, TPP2, TRIM46, UBE2D1, VMP1, WNT5A, YWHAH, ZNF157, ZNF254, ZNF85

Column: mmc5.xlsx-h_all_v2022_1_Hs_symbols-Unnamed_1398
Genes (70): ACSM3, ACTN1, ACVR1B, ADAM17, AGBL4, ARHGAP18, BMP2, BRDT, CAMK2D, CAMK4, DGKD, DNAH11, DOC2B, DYNLRB1, ELOB, FNIP1, FZD5, GUCA1C, HERPUD2, IQGAP1, KIF18A, LRP8, MACROH2A1, MAGI1, MAPK8IP1, MASTL, NCOR1, NCOR2, NIBAN2, NMNAT1, NREP, PANK2, QRFPR, RAB1B, RAG1, RIOK3, RORC, RPS2, RPS6KA1, SESN2, SLC22A1, SLC33A1, SLITRK6, SMARCA5, SOX13, SPON1, STAT5B, STC2, STK11, SYK, TACR1, TBC1D10A, TBP, TBX1, TCTN1, TEAD1, TGFB1, THBD, TLR4, TPBG, TPT1, UBE2D2, UNC119B, VEZF1, WASF1, WNT11, ZC3H12A, ZFP36, ZNF703, ZNF91

Column: mmc5.xlsx-h_all_v2022_1_Hs_symbols-Unnamed_1399
Genes (68): ABCC11, ABCG1, ADAM17, ANXA9, CANX, CD36, CD4, COPS2, CTNNAL1, CTR9, DOC2A, EDC3, GTF2IRD1, HSP90B1, IKBKE, KDM2B, LAPTM5, LZTR1, MAD2L1BP, METTL18, NDNF, NHERF1, NPFF, NRP1, NUP155, OFD1, PIF1, PIP5K1A, RAG2, RGN, ROS1, RPS3, RPS6KA2, SARS1, SEMA3B, SESN2, SFRP2, SGIP1, SLC22A3, SLC26A6, SLC4A9, SLCO5A1, SS18, ST3GAL1, STC1, STIL, STRN, TADA2A, TBL1X, TBX2, TCF4, TEAD4, TH, THBS1, TLR5, TNFRSF18, TNFSF10, TPD52L1, UBASH3B, UBE2D3, WASL, XBP1, ZC3H12A, ZDHHC12, ZNF124, ZNF165, ZNF592, ZNF8

Column: mmc5.xlsx-h_all_v2022_1_Hs_symbols-Unnamed_1400
Genes (65): ADAM19, ADAM21, AJUBA, ANTXR1, BCL11B, BCR, BTG2, CA2, CALB1, CAMK1, CAMK2G, CASP8, CD2, CD44, CFLAR, CLTCL1, DYNLL2, FNIP1, FUZ, GORAB, HACD1, HNF1B, IL21, IL36R, INSM2, MSMO1, NR1D1, NR2E1, NRXN3, PAGE4, PLCH2, PPM1F, PTCH2, PTGES2, RAD21L1, RIOK1, RNF135, RPS3A, RPS6KA3, RSPH1, RTN4IP1, SAFB2, SH3TC2, SKP2, SLC22A2, SLC25A18, SPIRE2, ST3GAL2, STAT1, STK4, STX3, TAF1, TBX2, TBX5, TEAD3, TET1, THBD, TMEM87B, TPR, TRAF6, TRIP11, TSPO, UBE2E1, XDH, ZNF174

Column: mmc5.xlsx-h_all_v2022_1_Hs_symbols-Unnamed_1401
Genes (68): ADAM20, ADIPOQ, B4GALT6, BCAR3, BMPR2, BRMS1L, CAPN2, CARTPT, CDKL5, CLOCK, CUL3, ELL3, ELOVL1, EPC1, FAT4, FCRL2, FXR2, GCFC2, HDAC3, HGS, IL18R1, LONP2, LOXL3, LTBP4, MAP1LC3B2, MTDH, MYLK2, MYO19, NCOA1, NETO2, OR6N2, OTUD7B, PAX8, PHF14, PNMA1, PPM1F, PPP1R16A, RAP1GAP, RITA1, RPL38, RPS4X, RPS6KB1, SC5D, SEMA7A, SIX1, SLA, SOCS5, STAT2, STX4, TAF2, TAF3, TBX5, TBX6, TCF7L2, TEF, TGS1, THPO, TNFSF14, TPT1, TRPC1, TSPAN6, TSPO, UBE2G1, UBL4A, WNT3A, XRCC1, ZBTB35, ZNF175

Column: mmc5.xlsx-h_all_v2022_1_Hs_symbols-Unnamed_1402
Genes (70): ADAM18, B4GALT5, BANF1, BTK, CALB2, CD47, CDK5R1, CDK5RAP3, COLQ, CPEB4, CXCR4, EEF1E1, GPR137B, HELZ2, HKDC1, JAGN1, KCNK16, KCTD10, KDM4A, LPIN2, LTV1, MFSD2A, NAV3, NETO1, OGT, OR6K2, PIK3R3, PKDCC, PLAA, PRORP, RARA, RECK, ROGDI, RPS4Y1, RPS6KB1, RPS6KB2, SCD, SEC22B, SIX3, SLAMF1, SLC2A11, SOCS1, SOCS5, SOX13, SPECC1, ST3GAL4, STAT3, STK10, SULT2B1, SYDE2, TAF4, TAF6, TBX15, TBX6, TERT, THPO, TIE1, TNFSF9, TPTE, TRIM25, TRPC3, TRRAP, UBE2G2, VAPB, VPS72, YES1, ZBED3, ZMAT3, ZNF133, ZNF177

Column: mmc5.xlsx-h_all_v2022_1_Hs_symbols-Unnamed_1403
Genes (70): ADAM23, ADGRA1, AKTIP, ARID5B, BAG5, BAP1, BST1, CACNA1A, CARD11, CBS, CBX2, CD84, CEP89, CREB5, DCLK3, DYNC2H1, ELOA, FBXO17, HDAC10, IRS2, KREMEN2, LDB1, MED28, MOB1B, MRPL41, NAV1, NCOR1, NEURL1, NRXN1, OPA3, OR2T7, PARG, PDCD1LG2, PGBD1, PICALM, PORCN, PUM1, RAPGEF2, RARRES2, RPS5, RPS7, RRAD, RUBCN, SCG2, SCNN1B, SERAC1, SFXN3, SLC1A1, SMPD2, STAT4, STX4, TAF10, TAF4B, TAOK2, TBX15, TCP1, TF, THRSP, TIMP1, TMBIM6, TMEM120A, TMF1, TRAF1, TRPC4, UBE2H, VAPA, VGLL4, YWHAB, ZNF134, ZNF180

Column: mmc5.xlsx-h_all_v2022_1_Hs_symbols-Unnamed_1404
Genes (67): ABCC8, ACVRL1, ADAM15, ADAM18, AJUBA, ANTXR1, AQR, ATG9A, BSG, CACNA1S, CBL, CD74, CDC123, CDC73, CEACAM1, COQ10B, CTDP1, DCLRE1C, DHX34, DPY30, FGD3, FZD8, IKBKG, IMMP2L, LDB1, LDLRAD4, LIN28A, LRAT, MCHR2, NCOR2, NDFIP1, NFE2L3, NKX6-2, OR2L5, PCGF1, PLEKHA1, PPIL4, PPP6R2, PSKH2, PTGES, RAB33B, RPS6, RRAS, RREB1, SKIC8, SKIL, SLC25A2, SLIT2, SORL1, ST3GAL3, STAT5A, SYTL1, TAF5, TAL1, TCF4, TDO2, TERT, TFAM, TIMP4, TNF, TRAF2, TRPC5, UBE2I, WDR46, WNK4, ZNF136, ZNF184

Column: mmc5.xlsx-h_all_v2022_1_Hs_symbols-Unnamed_1405
Genes (68): ACSF2, ADAM15, ATRN, BCL2, BMP2, BST1, BST2, C1QBP, CASP9, CBLB, CCIN, CD81, CEP19, COPS3, CPTP, CYP7B1, DCAF1, DHX34, EMC6, FAM220A, FCHSD1, FGF23, FOXN1, FZD3, FZD9, H4C15, HELB, LHX2, LOXL3, MACROH2A1, MAPKAPK5, OR2G3, PLXNA4, RANBP3, RGS6, RIC3, RRM1, RXRA, SCP2, SGK1, SLC25A28, SLC4A11, SPHK1, SPN, SPOP, ST8SIA1, STAT5B, TAF6, TBCD, TBX3, TEAD1, TF, TFAP2A, TLR2, TMEM109, TMEM129, TNFAIP3, TRAF3, TRIM43B, TRPC6, UBE2L3, UTP14C, VNN1, ZFP36, ZNF140, ZNF516, ZSCAN26, ZYX

Column: mmc5.xlsx-h_all_v2022_1_Hs_symbols-Unnamed_1406
Genes (65): ABCC8, ADAM9, AGXT2, BHMT, BTC, CACNA2D1, CAMK1, CAPN1, CARD14, CASR, CDK10, CFAP91, CPNE6, DHRS3, GAL3ST4, H4C14, HDAC9, HESX1, HNF1A, IMP4, ISG15, KMT2D, MAGT1, MAP3K13, MARCO, MICALL2, NCF1, NDFIP1, NR1D1, NTN1, OR2G2, PINK1, PLA2G6, PPFIA2, PTTG1IP, RAB33B, REL, RILP, RTKN, RUBCN, RXRB, SART3, SFT2D3, SGTA, SNX17, SPHK1, SPTA1, SQSTM1, STAT6, TAF7, TARS2, TBC1D3F, TBCE, TERF1, TFAP2B, TLR1, TLR4, TNFRSF1A, TRAF5, TRPM2, UBE2N, ZNF141, ZNF189, ZNF432, ZNF503

Column: mmc5.xlsx-h_all_v2022_1_Hs_symbols-Unnamed_1407
Genes (66): ACP4, ACVR2A, AKAP4, APH1B, BST2, CACNB1, CAPN3, CCNB3, CCNF, CD164, CD74, CLDN5, CLMN, CLOCK, CNTNAP1, COG3, CPEB1, EIF2B4, EIF2B5, EIF4A3, FXR1, G6PC3, GPRASP3, HNF1B, HYAL2, KBTBD7, KISS1R, LRRK1, MAPKAP1, MFSD2A, MRPL14, NEK4, NUBPL, OPN4, OR2C3, PCGF2, POM121C, PTDSS1, REG1A, REPS1, RIOX2, RXRG, RYK, SKP2, SPAG11A, SPATC1L, SPNS1, SPTB, SRR, ST18, SYK, TAF9, TBX2, TFAM, TFAP2C, TFF2, TLR2, TNR, TRAF6, TSHR, TTBK1, UBE3A, YARS1, ZKSCAN8, ZNF536, ZNF592

Column: mmc5.xlsx-h_all_v2022_1_Hs_symbols-Unnamed_1408
Genes (67): ACTN1, ADAM17, ATAD1, BABAM2, BMERB1, BTG2, CCNB1, CD4, CD81, COPB2, DHX38, DOCK7, EIF2B3, ENC1, FBXO31, FNIP1, GARNL3, GLT8D2, GPR174, HDAC4, HMGA2, IP6K1, LNPK, LYPD4, MRPS26, NHERF1, NUCKS1, OR5V1, PCGF2, PDXK, PEX3, REG1B, RPS7, RTP3, RYK, RYR1, SDHA, SGPL1, SLC10A3, SLC1A1, SLC25A11, SLITRK2, SSTR1, SUMO1, SUPT4H1, TAF10, TBL1XR1, TBX3, TCF3, TFAP4, TFR2, TLR3, TNF, TNFRSF14, TNIP2, TP53, TP53INP1, TRIO, TUB, ULK1, WDR26, XCL2, ZBTB16, ZC3H10, ZG16, ZNF646, ZSCAN9

Column: mmc5.xlsx-h_all_v2022_1_Hs_symbols-Unnamed_1409
Genes (68): ACSM3, ADGRE3, AFAP1L2, AGBL1, ALX1, ATG10, BCL10, BCLAF1, BMP6, BMS1, CAMK1, CAMKK1, CASP8, CD44, CDC16, CHST2, CHST9, EIF2B2, GRPEL1, HDAC4, ITGA8, KNDC1, LIMD1, MAGT1, MKNK1, MRPS24, MTDH, NRXN3, OR2B2, OSBPL2, PARP10, PAX8, PDIA2, PLEKHF1, PRAMEF1, REEP6, RELA, RIPK2, RNF113A, RPS8, RYR1, SDHB, SLC25A22, SLC25A31, SLC2A10, SOCS5, SSTR2, SUPT5H, SYK, TACR1, TAF11, TCF7, TCF7L2, TFCP2, TFRC, TGFB1, TLCD2, TLR4, TMEM87B, TNFAIP3, TNK1, TP73, TRIP6, UCHL1, VASH2, ZNF148, ZNF195, ZNF536

Column: mmc5.xlsx-h_all_v2022_1_Hs_symbols-Unnamed_1410
Genes (68): ACTG1, ACTN4, BAG6, CALR, CASK, CCND2, CD47, COG3, CXCR4, DCUN1D5, DLG5, EIF2B4, EIF2B5, FADD, FZD3, GAS7, GPR65, H4C12, KDM2B, KLF9, LAPTM5, LCMT2, LONP2, MAP4K4, MAPK12, MARCHF9, MRPS15, MTARC1, MTERF2, MYLK2, NR2F1, OR12D3, PCGF6, PHF14, PLAA, PLPPR4, POTEF, PRAMEF2, PRSS12, RASSF2, RELB, RPS9, RTBDN, RYR2, SAPCD2, SDHC, SLC10A7, SLC11A1, SSTR3, SUPT6H, TACR2, TAF12, TCF7L2, TGFA, TGFB2, TNFRSF1B, TPBG, TRADD, TSC1, TSPYL5, TTC21B, UCHL3, ZBTB17, ZBTB45, ZEB1, ZEB2, ZNF202, ZSCAN12

Column: mmc5.xlsx-h_all_v2022_1_Hs_symbols-Unnamed_1411
Genes (69): ADAM17, ATCAY, BCL10, BMP4, BTG1, CALR, CCDC120, CDA, CDK11B, CDK5R2, CNOT12, CREB3L2, DDX54, DEPDC5, EEA1, EFHD1, EIF2B2, FIG4, GINS4, H2BC14, HDAC11, HDAC4, IL17RC, IL27RA, MCTP1, MED22, MICALL1, MRPS11, NCOR1, NETO1, NOG, NR2F2, NRXN1, OGT, PIGM, PXDN, RAB2B, RAB34, RPS10, S100A4, SARS1, SDHD, SERPING1, SIGLEC5, SLC15A2, SLC41A2, SLC4A9, SLC7A5, SNX4, SSTR4, STK16, TAF13, TBX1, TCF12, TGFB1, TGFB3, THOC6, TP53, TPD52L1, TRAPPC9, TRIM27, TSC2, TULP1, UFD1, ZBTB39, ZEB1, ZNF174, ZNF205, ZSCAN10

Column: mmc5.xlsx-h_all_v2022_1_Hs_symbols-Unnamed_1412
Genes (70): BMPR1B, BTRC, C5AR1, CALN1, CASP10, CCR2, CEP295, DAZAP2, DOCK7, DPF3, EIF2B5, FBF1, FBH1, FCRLA, FIGNL1, FLAD1, GTF3C3, H2BC8, HMGN5, HS6ST1, IL1R2, KAT8, KIAA0319L, KMT5C, LPGAT1, LRRC14, MAP3K7, MEAF6, MKKS, MRPS9, NUMBL, PGAP3, PHLDB2, RAB29, RFX1, RIPK1, ROCK2, RPS11, RUNX2, S100A7, SCN8A, SLC25A18, SSTR5, SYTL1, TACR1, TAF15, TBX2, TBXT, TCF12, TCF15, TFDP1, TGFBR3, TGM2, TLR5, TMEM38A, TNFRSF18, TOMM40L, TPM1, TPR, TRAF4, TSPAN10, TTC21B, UBE2Z, UMOD, URB1, VPS72, ZBTB5, ZNF175, ZNF208, ZNF623

Column: mmc5.xlsx-h_all_v2022_1_Hs_symbols-Unnamed_1413
Genes (70): ACTN2, AEN, ANXA9, AP3B1, AP3D1, ATOH8, B4GALT6, BCL2L14, BUB1, C3, CCND3, COA8, DDX46, EIF2S2, FBXL15, FBXL20, FGF19, FRMD7, GALR3, GPR37L1, GPR68, H2BC6, HSP90B1, ISG15, JAM3, KCNK16, MAFB, MKKS, MRPS6, NFKBID, ONECUT2, OXCT2, PDZD7, PICALM, RB1CC1, RGS1, RNASEH2C, RP1L1, RPS12, RUVBL1, SCG2, SCP2, SHANK3, SLPI, SNX25, SPHKAP, ST14, TACC1, TACR3, TAOK2, TARBP2, TBX5, TCF15, TCF21, TFDP2, THBS1, THRA, TLE6, TNFSF14, TSLP, TSPAN6, TWIST1, TXN, USP4, VGLL4, VPS52, WNK3, ZEB2, ZNF177, ZNF213

Column: mmc5.xlsx-h_all_v2022_1_Hs_symbols-Unnamed_1414
Genes (69): ADGRG7, ASCC2, ATAT1, AXIN1, B4GALT5, BCL3, BIRC7, BMP5, BRSK2, BTG1, CAMK1, CAMK4, CASQ1, CASTOR2, CCNA1, CDC5L, CEP19, CHID1, DYNLT3, EXO5, GPR55, H4C6, HERPUD1, IKBKE, IL17RC, IL36R, IMMP2L, JADE1, MAGEC1, MRPS5, NR1H2, NR1H4, NR2C1, NTN1, PAGR1, PIAS1, PPP1R26, PUS1, RBKS, RBM10, RPL23, RPS13, RUNX1, SALL1, SCARB1, SEMA3B, SLC49A3, SRL, STIM1, SYT15, TADA2A, TBX1, TBX6, TFE3, THOC5, TIAM1, TLCD3B, TMF1, TNFSF13, TRAF2, TSPO, TXNRD1, USP13, VPS72, WASL, ZBTB24, ZNF180, ZNF214, ZNF566

Column: mmc5.xlsx-h_all_v2022_1_Hs_symbols-Unnamed_1415
Genes (68): ADAMTSL2, BFSP1, BRS3, CARD11, CDC14B, CDC73, CDK13, CNTN2, CNTNAP1, DNAJC5, DYNLT1, ENDOU, EPX, FAM3A, FZD4, H2BC17, HIP1R, LRRC8C, MAGI2, MAP4K4, MARCHF7, MCCC2, MICALL1, MLX, MMGT1, MORF4L2, MRPL41, MYOT, NCF1, NR1D2, NRP2, POLR1B, RAB34, RAB7A, RBM19, REPS1, RITA1, RPS14, S1PR2, SAP130, SEMA6D, SEMA7A, SLC7A5, SMO, SRR, TAF1, TBP, TBX3, TFR2, THRAP3, THY1, TK1, TMEM120A, TMPRSS2, TNFSF12, TRAF1, TRAF6, TRMT10A, TXN, TYRO3, UQCRC2, USO1, WLS, WNT3A, ZMYM2, ZNF215, ZNF354A, ZNF518A

Column: mmc5.xlsx-h_all_v2022_1_Hs_symbols-Unnamed_1416
Genes (68): ACVR2B, ADAMTS1, AIDA, ATP13A4, BTK, BUB1B, C1QA, CACNA1I, CALCA, CASR, CD74, CDC42, CDC5L, DCSTAMP, DGKD, DNAH17, DOCK7, DUSP26, FZD9, GLRA3, GPR157, H2AC12, HAVCR2, KLHL6, LGALS7B, MADD, MAEL, MRPL40, NAA16, NR1I3, NRP1, NRXN1, PAQR8, PICALM, PICK1, PLA2G6, RNASE2, RPS15, SEMA5A, SERPINB3, SLA2, SLC25A16, SLC25A2, SLC39A8, SMG7, SMPD1, SOCS5, SPATA16, SSNA1, STX1A, SUPT7L, TAF2, TBX5, TCF20, TCP1, TGFB1, TLN1, TLR2, TNFSF10, TNFSF18, TRAF2, TRPC3, UBB, UBE2O, USP1, VAMP3, ZNF202, ZNF217

Column: mmc5.xlsx-h_all_v2022_1_Hs_symbols-Unnamed_1417
Genes (66): ACVR1, ADGRV1, ADIPOR2, AJUBA, BAG4, BGLAP, BSG, BUB1, CACNA1H, CASP9, CAST, CAV1, CD83, CD84, CHTF18, DCLRE1B, DDX23, DYNLL1, FN3K, H4C13, HAND2, KNDC1, KNSTRN, MICALL1, MRPL38, NCALD, NDNF, NR1H4, NUAK1, ODAD4, OTUB2, PAN2, POLR3D, PRAMEF22, RAB11FIP3, RAB2B, RNASE3, RND2, RPS15A, RTCA, SLC37A3, SLC4A11, SLC8B1, TAF4, TBXA2R, TCF21, TERF1, TGFB1I1, TLR4, TNF, TNFSF9, TPTE2, TRAF3, TRAF3IP3, TRIM15, TRIM46, TRIM5, TRPM2, TTBK1, TTI1, UBE2B, UBE3A, VCP, ZBTB39, ZNF205, ZNF223

Column: mmc5.xlsx-h_all_v2022_1_Hs_symbols-Unnamed_1418
Genes (67): ABCC8, ABCG4, ACTG1, ADAM23, AFAP1L2, AXIN1, B3GNT5, BGN, BICC1, CAV3, CCN6, CEP290, CFAP74, COASY, CRIPTO, CST7, CXCL14, CYREN, DYNLT3, FHIP1B, GPRASP1, H2AC15, HERC2, KIF13A, LACRT, LGR5, MFRP, MLX, MMP20, MRPL36, MSMP, N4BP1, NABP1, NDNF, NKD2, NR1D2, ONECUT2, PGLYRP1, PLA2G6, PRAMEF15, PSTPIP2, RBM8A, RNASE6, RPS16, RUNX3, SGPP1, SIGLEC1, SLC25A33, TAF4B, TELO2, TERF2, TGFB2, TIPE2, TJAP1, TNFAIP3, TRAF5, TSC1, TSPAN4, UBE2I, UBTF, VAMP4, VEGFA, YBX3, ZBED4, ZNF217, ZNF224, ZNF541

Column: mmc5.xlsx-h_all_v2022_1_Hs_symbols-Unnamed_1419
Genes (65): ABCB11, ACOT1, ADAM15, ARNT2, AUNIP, AXIN2, BCAR1, BCL6, C1QB, CAT, CBX4, CCN5, CDC6, CHMP6, DIXDC1, FIGNL1, GDPD5, HERPUD1, HIP1R, KLF4, MBD2, MRPL34, PDHX, PIGW, PLA2G10, PPFIA3, PSTPIP1, PTBP3, RAB9A, RPS17, RTP3, SCARF1, SCN5A, SLC10A7, SLC4A7, SLC9A1, SNCA, SPG11, ST8SIA1, STX16, TAF5, TCF7L2, TDG, TEAD1, TEC, TERT, TGFB3, THRAP3, TMEM53, TMF1, TMOD1, TNFSF11, TNFSF18, TRAF6, TRAF7, TSC2, UBE2N, UCP1, VAMP1, VHL, YBX3, ZNF224, ZNF225, ZNF536, ZNF703

Column: mmc5.xlsx-h_all_v2022_1_Hs_symbols-Unnamed_1420
Genes (66): ACAD10, ACOT6, ADAM9, AIMP2, ANKRD27, BACH2, BARX2, BAZ1B, BLK, BMP7, BNIP3, BUB1B, CASP3, CASP8AP2, CCN4, CD40, CD74, CEACAM1, DDX3Y, FUZ, H2BC9, KIF14, LHX3, MAP7, MED10, MRPL32, MYOT, NUDT12, OR6A2, OTOF, OTULIN, PLPP3, PSRC1, PVRIG, RAB6C, RIPOR2, RPS18, RSPH1, SHANK3, SIPA1, SLC25A11, STON2, STX11, TAF6, TANC1, TEAD1, TEAD4, TFAP4, TGFBR1, THOC1, TMEM175, TMSB4X, TNFRSF1A, TRH, TRIM11, TRIP12, TSHR, UBE2V1, UCP2, VAMP2, VEPH1, VIL1, ZBTB40, ZEB1, ZNF226, ZP3

Column: mmc5.xlsx-h_all_v2022_1_Hs_symbols-Unnamed_1421
Genes (66): AP3B1, APOBEC3G, ARHGAP10, B4GALT5, BCL2L12, BMPR1A, BTG1, C5AR1, CCL3, CCNT1, CD81, CDC25A, CDK5R1, CGGBP1, CHAC1, COG1, CRACR2A, DCAF15, DNAH11, DPEP2, ELL3, FHDC1, HAND1, HVCN1, IQCN, JAM3, KIF20B, MAGT1, MRPL11, MYO1G, NDEL1, NR2F2, PRC1, PRDM2, PSMB3, PTBP3, RAB6C, RASSF2, RIPK2, RPS19, SAP30L, SCARB2, SKIL, SLA2, SLF1, SOCS1, SOD1, SPG11, STX10, SYDE1, SYPL1, TAF7, TEAD3, TEAD4, TEK, THRA, TNF, TNFRSF1B, TRIP6, UBE3A, UGCG, UMODL1, UNC5C, VTN, ZBTB5, ZNF227

Column: mmc5.xlsx-h_all_v2022_1_Hs_symbols-Unnamed_1422
Genes (65): AKAP12, APOLD1, ARL6, BECN1, BLMH, BMP2, BMPR1B, BNIP3L, BTK, C1QC, CCDC3, CCL11, CCNE1, CCNT2, CD38, CDC25B, CIPC, COA8, CSDE1, DCUN1D5, DEFA1B, DTNBP1, ECHDC3, EIF4A3, ESPN, FADD, FCN3, GPR65, H4C9, KLF5, LDB1, MAFB, MCU, MED27, MRPL9, MYRF, PDE5A, PIGS, PREX2, PTCH2, RASSF2, RBKS, RNF26, RPS20, SCIN, SLIT2, TACR2, TEAD3, TEF, TESK1, TFDP1, THRB, TM2D3, TMEM177, TNFAIP1, TNFRSF17, TNFRSF1A, TNK1, TRPM2, UCHL1, UMOD, VTCN1, ZCCHC3, ZDHHC18, ZNF112

Column: mmc5.xlsx-h_all_v2022_1_Hs_symbols-Unnamed_1423
Genes (66): ABCC3, ACTN2, ADAM17, ARHGEF7, BAG5, BCLAF1, BTG2, BUB1B, C1R, CAMK2B, CASQ1, CBL, CBLB, CD47, CDC25C, CRIPTO, CYB5B, DIXDC1, DRC2, EEF1E1, EFHC2, FCN3, H2AC14, IL33, KLF10, LHX2, LRRC46, MAPKAP1, MARCO, MCCC2, MLST8, MRPL1, NR1H2, PALB2, PARP9, PEX16, PINK1, PLCZ1, POLR3GL, RAB11FIP1, RB1CC1, RORA, RPS21, SCIN, SDC1, SHCBP1, SLC10A7, SLIT3, SP100, STARD13, TAF9, TAS1R3, TEF, TF, TFDP2, THRAP3, TNFRSF1B, TNP1, TOMM40L, TRIM52, TTK, TUFM, UCN, WFS1, YIPF4, ZNF229

Column: mmc5.xlsx-h_all_v2022_1_Hs_symbols-Unnamed_1424
Genes (65): AP3B1, BLZF1, BMPR2, BTG1, C5AR1, CALM3, CARMIL3, CASQ2, CBLB, CD1A, CDK5RAP3, CFAP91, CXXC4, DHX58, DUSP26, FEZ2, FZD3, GPRC5A, H2BC3, HYAL2, ING5, KL, LBH, MAGI2, MAPKAPK5, MATR3, MED12, MVP, NKX2-1, OR1A1, ORAI1, ORMDL1, PINK1, PIP4K2C, POLR1C, POPDC2, RNGTT, RORC, RPS23, S1PR4, SCRT2, SDC4, SESN2, SLAMF1, SLC41A2, SLC7A6OS, SPAG6, SPI1, STK24, TACR1, TAF10, TEK, TEP1, TFAM, TFAP4, TGFA, TNFSF4, TNNC1, TP53, TRIM24, UFD1, UPK3A, VNN1, WNT1, ZNF230

Column: mmc5.xlsx-h_all_v2022_1_Hs_symbols-Unnamed_1425
Genes (65): ACTN3, ADAMTS12, ADIPOQ, ARHGAP44, BCR, BHLHE40, BLM, BPGM, C1S, CAPNS2, CASTOR2, CAV1, CCR2, CDC14B, CRIPTO, DDX54, EFHD1, FEZ1, FGF18, FGF19, ITCH, JPH4, KIF20B, KLHL25, MACROH2A1, MARCO, MMP28, MYH13, NR1I3, NR2F2, OR1D5, PPP1R15B, RAB7B, RB1CC1, RNF122, RPS24, SART1, SDCBP, SLC1A1, SLC25A32, SNAI2, SNX4, STX7, TACR3, TAF11, TERT, TFAP2A, TGFB1, TLR2, TMEM203, TMEM79, TMSB4Y, TNFRSF25, TNNT2, TOMM40L, TP53BP1, TSLP, UBA5, USF1, VAV1, WNT10A, WNT10B, ZFAND2A, ZNF232, ZNF628

Column: mmc5.xlsx-h_all_v2022_1_Hs_symbols-Unnamed_1426
Genes (66): ACD, ALDH8A1, ANXA9, C2, CAAP1, CALCR, CAMK2A, CASK, CAV1, CDC14A, CDKL2, CNTN2, DDRGK1, DDX39B, DEFB135, DNAJA3, DNAJC5, ESAM, FADS2, FGF17, H2AC16, HYAL2, IER2, IL33, KIF20B, MASTL, METTL16, MFN2, NR1H4, NRXN1, PIAS1, PPM1F, PRDM1, RGPD5, RIPK1, RPS25, RRAGC, SETDB2, SGCE, SLC12A8, SLC1A2, SNX3, SPATA2, SPN, SPRY4, TAF12, TEK, TERF1, TFAP2A, TFAP2B, TFRC, TGFB2, TLR3, TMEM120A, TNFRSF14, TNFSF15, TP73, TXK, TXN, USF2, VAV2, WDR83, WNT10A, XBP1, ZDHHC16, ZNF236

Column: mmc5.xlsx-h_all_v2022_1_Hs_symbols-Unnamed_1427
Genes (66): ABCC12, ACTL6A, ACVR1, AJUBA, AKNA, ARB2A, ARHGAP25, BCL10, BIRC7, BMX, CALCR, CASP10, CASR, CAV1, CD27, CDK10, CELSR1, DEFB136, DPF1, FGF16, FN3K, FTO, GBF1, H4C5, KIAA0319, KIFC2, LRRC8C, MAD2L1BP, NR1D2, NR1H4, NR4A3, OR1E1, PGAP4, PLA2G2F, PRDM2, RAPGEF2, RCC1L, RHBDD1, RIPK1, RIPK2, RPS26, RTN4R, SCARF1, SKIC8, SLC1A3, SPP1, TAF13, TBXA2R, TERF2, TERT, TFAP2B, TFAP2C, TGFA, TGFBR1, TLR4, TNFRSF6B, TNN, TPR, TPT1, TRIM41, TXN, TYK2, UNC119, USH2A, VDAC2, XDH

Column: mmc5.xlsx-h_all_v2022_1_Hs_symbols-Unnamed_1428
Genes (65): ACTR8, ACVR1B, AP3D1, ATAD5, ATP13A4, BRMS1L, BTN1A1, C3, CAV1, CAV2, CBS, CD74, CDC42, CLPB, CLRN1, CYP7B1, DEFB134, DMTF1, EPM2A, FEZ2, FKBPL, FMNL3, GDF5, H2AC8, HMCN1, INTS3, LRIG2, MRPL44, MVP, NOD2, NR2E1, PAX8, PBX4, PCGF5, PKP4, PLA2G10, RAB11A, RGN, RIOK3, RNF8, RPS27, RUNX2, SLC71A2, SMO, SOCS2, SPRR2A, TAL1, TERT, TESK1, TFAP2C, TFAP4, TGFB1, TGM1, TNFRSF18, TNKS2, TRAF1, TRAF4, TYK2, TYMS, URAD, VEGFA, XPNPEP1, ZDHHC18, ZNF343, ZNF703

Column: mmc5.xlsx-h_all_v2022_1_Hs_symbols-Unnamed_1429
Genes (63): ACSBG2, ADAM9, BPI, BRIP1, C4A, CAV3, CD101, CD1B, CDC34, CFLAR, CHST2, COG8, CSRNP3, DMRTA2, DYRK4, EZR, FEZ1, H4C4, IFIH1, IFT20, IKBKG, IRX3, JMJD4, LATS1, MORF4L2, MUL1, MUS81, NAA38, NAPG, NCOA3, NMI, NR2E1, OR1E2, PJA2, RPAIN, RPL30, RPS27A, SEMA3E, SHISA7, SHMT1, SLC2A1, SLC37A3, SLC44A4, SLC9A7, SMPD1, SRCIN1, TARBP2, TF, TFAP2A, TFAP4, TFCP2, TGFB2, TMEFF1, TMF1, TNFRSF11A, TNFSF11, TRAF2, TRAF3, TYR, VCL, WNT3A, XPNPEP2, ZNF655

Column: mmc5.xlsx-h_all_v2022_1_Hs_symbols-Unnamed_1430
Genes (61): ABCG4, ACOD1, ACVRL1, ADAMTS20, ARFGAP2, CAPN3, CCN6, CCT3, DGKZ, DOCK4, DYDC2, EIF2AK3, FCGR2C, FGF23, FUZ, GJA10, H2BC7, IRX1, KDM4A, KLF7, LMLN, MAP1LC3B, MTA1, NABP2, NAPA, NR1H4, NR2F1, NR2F2, PLEKHN1, PLPP3, PYGO2, RPL39, RPS28, SAP130, SCARF1, SECTM1, SHMT2, SLC25A12, SLC2A4, SLC44A4, SNAI1, SRC, SUCLG2, SYT3, TBX1, TFAP2B, TGFB3, TGS1, TMEM67, TNF, TNFRSF10D, TNFRSF14, TOMM70, TRAF6, TRH, TYROBP, UPF3B, UQCC2, VDR, VRK2, XPO1

Column: mmc5.xlsx-h_all_v2022_1_Hs_symbols-Unnamed_1431
Genes (63): ACTN2, AKAP1, AREL1, ARID1A, BMP4, BNIP1, C4A, C4B, CCN5, CD1C, CD28, COX4I2, GPRASP3, HDAC9, HOOK3, INA, KDM4A, KIF9, KLF7, LATS1, LEFTY2, MTARC1, NCOA4, NR0B2, NR2F2, NR4A3, OR1G1, PCGF2, PCGF5, PICK1, PRR7, RAPGEF2, RBX1, RIPK2, RPS3, RRBP1, RUNX1, SEMA3F, SHANK3, SIGLEC10, SRMS, SUCLA2, TBL1X, TFAP2C, TFDP1, TGFB1, TIPE2, TMBIM6, TMEM175, TNFAIP3, TNFRSF10C, TNFRSF1A, TRIM25, TRPM2, UBB, UBE3A, UPF3A, USO1, VEGFA, VWF, WDR77, ZCCHC7, ZNF557

Column: mmc5.xlsx-h_all_v2022_1_Hs_symbols-Unnamed_1432
Genes (64): BPY2, C4B, CADPS, CALM3, CAMK1, CASQ1, CCN4, CDH23, CDKL1, CNOT9, COXFA4L3, CRACR2A, DNAH17, GPIHBP1, H4C9, HDAC3, IFT88, IPPK, ISCA1, KRT75, LRP8, LRRC4B, MAP2K4, N4BP1, NADK, NELFE, NMI, NR0B2, PCYT1B, PDGFD, PYM1, RIMS2, RUNX1T1, S100A4, SCART1, SIGLEC12, SNCB, SRPK1, TBP, TCAF1, TEK, TELO2, TFAP4, TFDP1, TFF1, TGFB2, TGFBR1, THOC1, TMEM53, TNFRSF10B, TNFRSF18, TNFRSF1B, TOP2A, TP63, TRPC1, TSG101, UBE2B, UBTF, VGF, VPS25, WFS1, WNK3, ZC3H12A, ZNF426

Column: mmc5.xlsx-h_all_v2022_1_Hs_symbols-Unnamed_1433
Genes (64): ALKBH1, AXIN1, BHLHE41, C4BPA, CD1D, CD80, CDK5R1, CDY1, CHMP6, CHST3, CUL3, GMPS, H2AC4, HVCN1, LAPTM5, MON1A, MPPE1, NAA15, NCF1, NUDT16L1, NUMB, OR3A3, PDLIM1, POPDC2, POPDC3, PRRT1, RPS6, RUNX3, SAFB, SLC67A2, SLK, SNCA, SRPK2, ST6GAL1, SUPT7L, SYDE1, SYVN1, TBX2, TET1, TFCP2, TFDP2, TFR2, TFRC, TGFBR1, TGFBR2, TMEM14B, TMEM259, TNFRSF10A, TNFRSF11A, TNFSF18, TNNI2, TOP2B, TP63, TRPC3, TRPV1, TSPY1, UBE2I, UCN, ULK2, UNC5C, UTP14C, WNT5A, WNT5B, ZSCAN5A

Column: mmc5.xlsx-h_all_v2022_1_Hs_symbols-Unnamed_1434
Genes (64): ACVR1, AIFM1, AKAP6, ARV1, AXIN2, BNIP2, C4BPB, CALR, CBFA2T3, CBL, CCK, CD1E, CD81, CD86, COA8, COG8, CPEB4, DCAF1, DYRK2, GPRIN2, H2BC10, HMGA2, IL18RAP, KBTBD8, KSR1, NCOA1, NR0B2, ORAI1, PLA2G6, PYCR3, RHBDF2, RNF103, RNF34, RPS6KA3, SARS1, SFXN3, SLC8A1, SMC3, SPOCD1, SQSTM1, SSNA1, TBX5, TFDP1, TFE3, TFRC, TGFA, TGFBR2, TGFBR3, TNFRSF10B, TNMD, TOP2A, TOP3A, TOR3A, TRIM21, TRIM5, TRPC6, TSPYL1, UBE2N, UCP1, USP15, VSNL1, WNT7A, ZBED2, ZNF343

Column: mmc5.xlsx-h_all_v2022_1_Hs_symbols-Unnamed_1435
Genes (63): ARFGAP2, ATL2, ATXN1, BNIP3, CASQ1, CBFB, CCNB2, CD2, CDK5R1, CUL4B, DOCK4, DOT1L, FAHD1, FBXO11, FGF19, FN3K, FZD7, GJA9, GKAP1, GNPTG, H4C1, IL1R2, IL36R, MAPK8IP1, MFSD2A, NKAP, NLRX1, NMNAT1, NTN1, NUMB, PDCD5, PHLDB2, PKMYT1, RGS8, RIPOR2, RPS6KB1, RUNX3, SEMA3E, SLC8A3, SOX14, ST8SIA2, STAT1, TBX6, TFDP2, TGFB1, TGFB1I1, TGFBR1, TGFBR3, THBS1, TNFRSF10A, TP53, TRPM2, TSG101, TTN, UBE2V1, UCP2, VAMP8, WFS1, WHR1, WNT7B, ZDHHC11B, ZNF576, ZPR1
